Paper: PMC7966641
Source: Rummagene, which extracts columns of genes from supplementary tables. Genes are given as human symbols even where the study used another organism, and not in the table's order.

Column: 428_2020_Article_3015.nxml--Symbol
Caption: and small cell lung carcinoma (SCLC) (Fig. 1). Diagnostic criteria include mitotic count per **2**  Main molecular alterations across the spectrum of lung neuroendocrine neoplasms. Common molecular alterations of pulmonary low- and high-grade neuroendocrine tumors. TC, typical carcinoid; AC, atypical carcinoid; LCNEC, large cell neuroendocrine carcinoma; SCLC, small cell lung carcinoma. MEN1, menin 1 gene; TP53, tumor protein p53 gene; RB1, retinoblastoma 1 gene; EGFR, epidermal growth factor receptor gene; PIK3CA, phosphatidylinositol-4,5-bisphosphate 3-kinase catalytic subunit alpha gene; PTEN, phosphate and tensin homolog gene; NOTCH 1, notch 1 gene; KMT2A, lysine methyltransferase 2A; MYCL1, v-myc avian myelocytomatosis viral oncogene lung carcinoma–derived homolog gene; FGFR1, fibroblast growth factor receptor 1 gene. For details on the prevalence of the single-gene alterations in each category of lung NENs, see the text. In this synoptic table, 3+ stands for frequent, 2+ for occasional, and 1+ for uncommonMEN1TP53RB1EGFRPIK3CAPTENNOTCH1KMT2AMYCMYCNMYCL1FGFR1
Genes (12): EGFR, FGFR1, KMT2A, MEN1, MYC, MYCL, MYCN, NOTCH1, PIK3CA, PTEN, RB1, TP53
